Paper: PMC6504211 (part 3 of 4)
Gene lists read by software from the paper's tables and supplementary files (Rummagene). Names were converted to human gene symbols, whatever the organism studied; row order is not kept.

Column: JEM_20190185_TableS1.xlsx-Table_S9-Unnamed_90
Caption: Tables S1-S9 (XLS)
Genes (23): ANKRD22 CCNA1 CD163 CD177 CLEC5A CREB5 DAAM2 ECHDC3 GPR84 IL1R1 MYO10 OLAH ORM1 ORM2 PCOLCE2 PFKFB2 SLC1A3 SLC2A11 SYN2 TDRD9 TLR2 TMT1B ZDHHC19

Column: JEM_20190185_TableS1.xlsx-Table_S9-Unnamed_91
Caption: Tables S1-S9 (XLS)
Genes (131): AACS ABL1 ADISSP AHNAK AIMP2 AK2 AK3 AKR7A2 ALDH16A1 ALDOC ALKBH7 ANAPC13 AP1M1 ARHGAP1 ARL2 ATP5MC2 BCL2L12 BRI3BP BRPF3 BSCL2 CASP3 CCDC92 CDC16 CENPB CHLSN CNDP2 COMMD1 COX15 CWC15 CYFIP2 DCAKD DCXR DDB1 DDX27 DNAJC25 DPAGT1 ECE2 ECI1 EMD EML3 ENKD1 FAM110A FAM120A FDXR FKBP4 FLAD1 GPI GPS1 HARS1 HDHD5 HEATR1 ITGAE JMJD8 KIF3B LRRC47 MADD MAP4K2 MEPCE MIF4GD MPND MRPL37 MRPS16 MTFP1 NCKIPSD NDUFS8 NELFCD NIP7 NLRP2 NPDC1 NSDHL NUP107 OSGEP PARK7 PAXIP1 PES1 PIGU PLD3 PMM2 PMPCB POLA2 PRPF4 PTBP1 PTPA PUF60 RABGGTA RAVER1 RCC2 RER1 RFWD3 RHOC RNF113A SBF1 SCAMP3 SCARB1 SERPINF1 SFXN4 SGSH SIL1 SLC25A19 SLC38A9 SLC52A2 SPECC1L SPNS1 STARD7 STOML2 SUV39H1 TAPBPL TCEAL3 TCF25 TEX261 TMA7 TMEM106C TMEM115 TMEM138 TMEM256 TMEM94 TOMM34 TOMM40 TP53I13 TRAPPC2L TRIB3 TRMT1 TSSC4 UBAC2 UBE3A WDR18 XXYLT1 YARS1 YIF1A ZFP64 ZNF511

Column: JEM_20190185_TableS1.xlsx-Table_S9-Unnamed_92
Caption: Tables S1-S9 (XLS)
Genes (139): ABCD3 ACO1 ACTR1B AGK ANKMY2 ANKRD13C AP1AR ARL16 ARL2BP ARL5A ATG5 ATP6V0A2 ATRN BPTF BTF3L4 C6orf136 C8orf33 C9orf85 CCDC25 CCDC88A CEBPG CERS6 CIPC CKAP5 CNOT7 COMMD9 COPS7B COQ9 COX14 CTSO DARS2 DDHD2 DHX30 DORIP1 DRG2 EIF2S1 FAM76A FUNDC1 GALNT11 GATD3 GCHFR GIMAP1 GON7 GPHN GRAMD2B GRSF1 GTPBP8 HCFC2 IL12RB1 IPO9 JARID2 KBTBD8 KDSR KLF11 KMT5C LCLAT1 LSG1 LYRM2 METAP2 MRM2 MRPL30 MRRF MRS2 MTCP1 MTRES1 NARS1 NCOR2 NIPSNAP1 NMRAL1 NNT NUP93 OBI1 ODF2L P2RX7 PDPR PGBD2 PHTF2 PKD2 POGLUT3 POLE3 POLR3B PREP PRMT3 PRNP PWWP2A RBBP7 RBM15 RBM3 RFC1 RIOX1 RNF214 RYK S100A10 SAC3D1 SCRN1 SIMC1 SIN3A SIVA1 SLC35C1 SMAP1 STEEP1 SWAP70 TAF5 TCERG1 TMEM135 TMEM254 TMEM9 TNFRSF10B TNRC6A TOMM70 TOP2B TSPYL1 TTC5 TUBD1 UBP1 UBR7 UQCC1 USP37 VAMP8 VEZT VPS45 VPS50 WASL XPC XRCC6 YEATS4 ZFP90 ZNF101 ZNF136 ZNF2 ZNF212 ZNF263 ZNF331 ZNF35 ZNF658 ZNF680 ZNF766 ZPR1 ZSCAN2

Column: JEM_20190185_TableS1.xlsx-Table_S9-Unnamed_93
Caption: Tables S1-S9 (XLS)
Genes (93): ACACA ADK AGPAT5 ALG1 ALG9 AQP3 B4GALT7 BCS1L BOP1 BORA BRI3BP CARD11 CDK6 CDRT4 CENPL CEP83 CHST12 DCLRE1A DCPS DOLPP1 DUT EARS2 ECHS1 EI24 ENDOG FAM174C FANCE FASTKD1 FUT8 GPAM GPHRB GPR180 H4C3 HEATR6 HRAS HSPH1 INTS7 KCNA3 KLHDC4 LARP1B MAK16 MCM5 MCPH1 MINPP1 MIS18A MIX23 MNAT1 MRPS18B MRTO4 MSTO1 MTPAP MYC NAT10 NEK1 NFX1 NOLC1 ORC5 PAQR3 PCNA PDCL3 PM20D2 PPAT PUS1 R3HDM1 RBL1 RFC5 RINT1 RPL7L1 RRP1B RRP9 SEPHS1 SFMBT2 SH3PXD2A SLC12A2 SPOUT1 ST6GAL1 STRBP TBCCD1 TCTN3 THOC6 THOP1 TMEM156 TMEM263 UBA5 UGDH UNG VRK1 WDR43 WEE1 WRN XPO5 ZC2HC1A ZNF175

Column: JEM_20190185_TableS1.xlsx-Table_S9-Unnamed_94
Caption: Tables S1-S9 (XLS)
Genes (107): ABCB9 ALG14 ARFGEF2 ATP2A2 ATP5MC1 BCAR3 BRCA1 CADM1 CCDC167 CCDC34 CCNE1 CD70 CDK2 CENPH CENPK CENPU CEP128 CHAC2 CHPF CIT CKS1B CLCC1 COQ3 CPAP CRELD2 DERL3 DNAJB11 DONSON DUSP5 DYNC2I2 DYNLT2B EAF2 EBP EEF1B2 FABP5 FIRRM FOXRED1 GINS3 GLCCI1 GMPPB GPT2 GTSE1 H4C12 HELLS HIBCH HOXC4 HROB HSP90B1 HYOU1 IFI27L1 IL12A IRF4 KCNK12 KIF23 KIF4A KNTC1 LRRC20 MANF MASTL MCM6 MGAT3 MYDGF MYL6B MYO1D NDC1 NEFH NME1 NME1-NME2 NT5DC2 ORC6 PARP2 PBK PERP PGM3 PHF19 PXMP2 RAD54L RFC3 RFC4 RPL29 RPL39L RPS15 RPS7 SACK1D SAPCD2 SDF2L1 SEC11C SKA1 SKA2 SKA3 SLC1A4 SLC35B1 SLC35F2 SLC38A10 SLC39A14 SPATS2 SPC25 SQLE SRM STT3A TRAM2 TSLIG3A TUBG1 TXNDC11 WFS1 XBP1 ZBTB32

Column: JEM_20190185_TableS1.xlsx-Table_S9-Unnamed_95
Caption: Tables S1-S9 (XLS)
Genes (100): ABHD8 ACLY ADIPOR2 ALKBH6 AMZ2 AP1B1 APEX2 ARMCX3 ASB3 ATP5PB ATP5PF BPNT2 BRMS1 C8orf76 CABLES2 CALM3 CAPRIN1 CCM2 CCNH CDK5 CHTOP CLDND1 COG4 COPS7A CPSF3 CRLS1 CSNK1G1 CTNS DBI DCTN3 DCTN6 DIP2A DNAJC7 EIF2B4 EIF4A3 ETFA EXOSC3 FICD GAK GLE1 HAVCR2 ISCA2 LONP2 LRRC42 MCM3AP MED20 MPLKIP MTA2 MTDH NCOR1 NOAZFP NONO NSMCE2 NSRP1 NXPE3 OTULIN PDE6D PIAS2 PIGT PMM1 POP4 PRELID1 PRPF38A PRPS2 PSD4 PSMB5 PSPC1 PTPN22 PUDP RAB28 RNF103 RSPH3 RUNDC1 SARNP SEC22C SETD3 SLC20A1 SPA17 SPCS2 SRP54 STAG1 SYPL1 TEPSIN TFPT TIMM8B TMED4 TOPBP1 TRAPPC11 TUBA1B UGGT1 UNC50 VPS33A VPS54 VTA1 WASHC5 WDR83 ZDHHC6 ZNF207 ZNF25 ZNF45

Column: JEM_20190185_TableS1.xlsx-Table_S9-Unnamed_96
Caption: Tables S1-S9 (XLS)
Genes (149): ADAT1 ADPGK AFF4 AFTPH AKAP13 APBA3 ARAP2 ARF3 ARID1A ARID3B ARL6IP5 BABAM2 C1orf122 CCDC186 CD2BP2 CDK11A CDK11B CFL1 CHMP4B CHURC1 COPA COPB2 CSK CSTB CTSH DCP1A DDIT4 DEGS1 DEK ECPAS EFR3A EIF4G2 ELF4 ETF1 EWSR1 FAM120B FAM199X FAM222B FUT4 FXR1 GALC GCC1 GGA3 GPR132 GRIPAP1 HERC4 HIF1AN HIVEP2 HLA-A HLA-F IKZF1 IPO8 ISY1 JOSD1 JPT1 KAT6A KBTBD2 KCTD5 KLC1 KLHL12 KRAS LAPTM4A LCP2 LZIC MAD2L1BP MAPK1IP1L MAPRE1 MED28 MFAP1 MOB4 MPHOSPH8 NFE2L1 NFKB1 NLRP3 OXSR1 PATL1 PHACTR2 PIK3C3 PILRB PIP4K2C PLEKHA2 PLEKHB2 PLEKHM2 PPID PPP1R11 PPP1R18 PPP2CA PPP6R3 PRKAB1 PRPF3 PRRC2C PSMC1 PSMD4 PSMD7 RAB11A RAB3GAP1 RAB3IP RAB6A RAD21 RAE1 RALGAPB RAP1B RBBP5 RELA REXO1 RIPK1 RNF20 ROCK2 RSBN1 SAP30BP SKIC2 SMARCD2 SMG1 SNIP1 SNX19 STK35 STRIP1 SYTL3 TAPBP TBL1XR1 TFG TFIP11 TGOLN2 TMEM131L TMEM60 TMEM87A TNFRSF10A TNIP2 TNPO1 TOR1A TP53BP2 TPP1 TRPC4AP TTC33 TUBA1C UBE2Z UBR4 VAV1 VRK2 WBP4 WDR1 WDR37 WHR1 XRCC5 YTHDF3 ZC3H7A ZC3HAV1 ZDHHC5 ZNF407

Column: JEM_20190185_TableS1.xlsx-Table_S9-Unnamed_97
Caption: Tables S1-S9 (XLS)
Genes (50): ADAMTSL2 ANO7 CCNT2 CDIPT CLK2 COL25A1 CPT1A CRISP2 DPYS DRC3 EME2 FGF14 FUNDC2 FUT2 FUT5 GDF11 H2AC4 HSPBP1 IDO2 IGFL3 LTBP1 MAPK4 MUCL3 NEIL1 NLGN2 NRXN3 OR1L8 OR2A42 OR4C13 OR5P3 P2RY2 PAPPA2 PDE6A RAPSN RNF7 SASS6 SCRT2 SERINC2 SIPA1L3 SLC25A31 SNX32 TBX10 TIMM13 TMEM132C TNFRSF9 TULP1 VCX2 XCR1 ZNF385C ZSWIM4

Column: JEM_20190185_TableS1.xlsx-Table_S9-Unnamed_98
Caption: Tables S1-S9 (XLS)
Genes (30): ABR AGO2 AKAP17A AKTIP ANKRD13A C2orf76 CREBRF F11R FAM8A1 HGS IP6K1 KLF2 MAT2B OTUD5 PAIP2 PCTP PHF13 PKNOX1 PRDM10 PSAP PTPRE RBM23 SCYL3 SPSB3 TASL TRIM39 TXNIP UHMK1 VPS37C ZNF641

Column: JEM_20190185_TableS1.xlsx-Table_S9-Unnamed_99
Caption: Tables S1-S9 (XLS)
Genes (7): AEBP1 C2orf15 CD3D CYP2U1 MACROH2A2 NUP35 ZNF285

Column: JEM_20190185_TableS1.xlsx-Table_S9-Unnamed_100
Caption: Tables S1-S9 (XLS)
Genes (10): ATPSCKMT COA6 CYSLTR1 DLST IL4I1 KCTD5 MED8 SPRING1 SPRTN TM2D3

Column: JEM_20190185_TableS1.xlsx-Table_S9-Unnamed_101
Caption: Tables S1-S9 (XLS)
Genes (11): CLEC2B COMTD1 DVL2 FAM53B GIT1 MBD3 MIB2 NELFA PANK4 PMF1 SYNGR1

Column: JEM_20190185_TableS1.xlsx-Table_S9-Unnamed_102
Caption: Tables S1-S9 (XLS)
Genes (10): CDYL CEP85 CES2 CMC1 DCAF7 PALLD RNF216 SYNE3 ZNF34 ZNF668

Column: JEM_20190185_TableS1.xlsx-Table_S9-Unnamed_103
Caption: Tables S1-S9 (XLS)
Genes (8): ACOT1 CLSTN1 EBAG9 FAM135A FBXL17 LBH MATK ZAP70

Column: JEM_20190185_TableS1.xlsx-Table_S9-Unnamed_104
Caption: Tables S1-S9 (XLS)
Genes (9): HNRNPLL MT1X PAIP2 PGAM4 PSMD6 SLC44A1 TADA3 TMEM248 YIF1B

Column: JEM_20190185_TableS1.xlsx-Table_S9-Unnamed_105
Caption: Tables S1-S9 (XLS)
Genes (10): AZIN1 CERT1 DNAJC27 ETNK1 GK5 PTGR1 RASA2 TNFRSF10D XIAP YWHAH

Column: JEM_20190185_TableS1.xlsx-Table_S9-Unnamed_106
Caption: Tables S1-S9 (XLS)
Genes (9): CD37 COX15 CPT1A DNAJB12 FRS3 QNG1 SP110 USF1 VIPAS39

Column: JEM_20190185_TableS1.xlsx-Table_S9-Unnamed_107
Caption: Tables S1-S9 (XLS)
Genes (8): ABLIM1 CD3G CLYBL CMTM8 DENND11 PPIA RPS23 TIAM1

Column: JEM_20190185_TableS1.xlsx-Table_S9-Unnamed_108
Caption: Tables S1-S9 (XLS)
Genes (10): ADD3 ARHGAP4 BTBD7 FLNB PGM2L1 PRKAR2A RHOA SPTLC1 SRF TLE1

Column: JEM_20190185_TableS1.xlsx-Table_S9-Unnamed_109
Caption: Tables S1-S9 (XLS)
Genes (19): AKAP11 BCOR CLN8 EXOSC1 KCTD7 MAF MRI1 NEK8 NFATC2IP NFX1 PDE7A PLGLB1 PRP4K SLC4A8 USP48 ZFP14 ZMAT1 ZNF398 ZNF773

Column: JEM_20190185_TableS1.xlsx-Table_S9-Unnamed_110
Caption: Tables S1-S9 (XLS)
Genes (9): ABCB10 BACE2 FAHD1 HMBS MOSPD1 NGRN NSD3 SLC7A1 TFIP11

Column: JEM_20190185_TableS1.xlsx-Table_S9-Unnamed_111
Caption: Tables S1-S9 (XLS)
Genes (6): ADRA1D CRAT CSHL1 ELMOD3 STK32B ZNF776

Column: JEM_20190185_TableS1.xlsx-Table_S9-Unnamed_112
Caption: Tables S1-S9 (XLS)
Genes (8): ACTRT1 CFH FAM153A FGF18 PCDH10 PURG SLC66A2 STBD1

Column: JEM_20190185_TableS1.xlsx-Table_S9-Unnamed_113
Caption: Tables S1-S9 (XLS)
Genes (29): AKAP7 ARHGEF3 ATRIP CBR1 CHRNB1 CMC2 EID2 ERMP1 EXO5 GSS HAUS8 INTS14 INTS5 ITGB1BP1 LCMT1 LDAH LIN9 LUZP1 MAP2K5 MED27 MED9 MRPL2 NTAQ1 PHACTR4 RNF26 SPDL1 TARS2 TIGD2 TRAF2

Column: JEM_20190185_TableS1.xlsx-Table_S9-Unnamed_114
Caption: Tables S1-S9 (XLS)
Genes (32): ABCF2 ACBD6 ACY1 CCT4 CDCA4 COA4 COX10 DHX35 EXOSC2 FDX2 GAR1 GEMIN5 GNGT2 GPR171 GTPBP6 HNRNPA1 LARS2 MRPS2 NELFCD NUP188 OXCT1 OXSM PAFAH1B3 PEA15 RAD51C RUVBL1 SMAGP SNRPD1 SURF6 TIMM9 ZNF792 ZNF816

Column: JEM_20190185_TableS1.xlsx-Table_S9-Unnamed_115
Caption: Tables S1-S9 (XLS)
Genes (27): DUS1L HAGHL IFT88 KCTD15 LMBR1L LTC4S PCBD2 PCNX2 PI4KA PRKAB2 RAPH1 SLC1A7 SNRNP200 SOX13 SPIDR SRSF6 TRAF1 TRPC1 TRPT1 USP47 WDR35 ZNF248 ZNF446 ZNF558 ZNF707 ZNF75D ZNF80

Column: JEM_20190185_TableS1.xlsx-Table_S9-Unnamed_116
Caption: Tables S1-S9 (XLS)
Genes (24): BTN2A2 CAPS CENPT DGKE DMWD HERC2 IL16 KHDC4 MINAR1 MSANTD2 NOD1 NR2C1 PHC1 PPFIBP2 QSOX2 RALGPS1 RBBP6 RBFA REV1 SS18L1 ZHX3 ZMYM1 ZNF585B ZSCAN18

Column: JEM_20190185_TableS1.xlsx-Table_S9-Unnamed_117
Caption: Tables S1-S9 (XLS)
Genes (27): ASB13 BIVM CD52 CELSR3 CROT DOCK7 DOP1A DPY19L4 DUS4L EID2B EMC1 FASTKD2 HNRNPU MIPEP NECTIN3 NFYB NR1D2 NSMCE3 POLR1F PTCH1 PTPRM TGIF2 TMEM200A TUBE1 USP11 ZIK1 ZNF431

Column: JEM_20190185_TableS1.xlsx-Table_S9-Unnamed_118
Caption: Tables S1-S9 (XLS)
Genes (20): ABCC4 ARG2 BEX1 COL6A3 EHD3 ELOVL7 GAS2L1 GCOM1 INF2 IRX3 MFAP3L NEXN PRTFDC1 PTCRA PTGS1 RAB6B SLC35D3 SLC6A4 ST3GAL3 WASF3

Column: JEM_20190185_TableS1.xlsx-Table_S9-Unnamed_119
Caption: Tables S1-S9 (XLS)
Genes (25): ARRDC4 ATG12 B4GALT1 C21orf91 CDK12 EXOC5 GLYR1 GPR65 KLF9 KLHL5 MAD2L2 MARK3 NDUFS2 ORMDL2 PANK3 PRPF18 RO60 SEC22B SENP5 SLC44A1 SNF8 TES TMEM70 TRPS1 YWHAE

Column: JEM_20190185_TableS1.xlsx-Table_S9-Unnamed_120
Caption: Tables S1-S9 (XLS)
Genes (44): ACOT9 APP ARHGAP30 ASB7 C11orf71 CARS2 CERT1 CTNNB1 EMC2 FYB1 GALNS HYCC2 ITGAX LASP1 LATS2 MCMBP MPP7 MR1 NDUFAF1 NPTN PDLIM5 POMP POTEM PTK2B RBPJ SEPHS2 SLC25A28 SLC35A5 SLC38A2 SLCO3A1 SMPD1 STRADA STX16 STX7 SVIL TMEM11 TMEM167A TMEM255B TMOD3 TMUB2 TPST2 TUBA4A UBAP1 ZEB2

Column: JEM_20190185_TableS1.xlsx-Table_S9-Unnamed_121
Caption: Tables S1-S9 (XLS)
Genes (21): ADCY9 AMOT CACNA2D2 CD84 COLQ CTNNBIP1 DGKQ EIF5A2 ENPP5 EVA1C FRY GPR34 KLHL22 MOSMO NHS PARP16 PLCB1 PNPLA7 RAI1 SPNS3 TCTN1

Column: JEM_20190185_TableS1.xlsx-Table_S9-Unnamed_122
Caption: Tables S1-S9 (XLS)
Genes (24): ARHGAP45 CBX1 CCT5 DEF6 DHX9 EMC9 ENTREP3 FBXL12 KEAP1 LIX1L NBAS PPP4R3A R3HCC1L SMIM29 SWI5 TIRAP TMSB10 TRIM11 TUG1 UBE2Q1 XRCC1 ZBTB45 ZNF436 ZNF576

Column: JEM_20190185_TableS1.xlsx-Table_S9-Unnamed_123
Caption: Tables S1-S9 (XLS)
Genes (24): APTX CCDC137 CDCA4 CENPQ DAZAP1 ELP5 GCNT2 GNB1L HNRNPUL2 IQCB1 KIAA0586 LRRC58 METTL15 PFDN6 POLR3A PWP2 RALA RANGAP1 RBM45 RPN2 SEC63 TMX3 ZNF609 ZNF616

Column: JEM_20190185_TableS1.xlsx-Table_S9-Unnamed_124
Caption: Tables S1-S9 (XLS)
Genes (7): EED ETV3 FBXO9 GGA1 SLC15A2 TRA2A USP42

Column: JEM_20190185_TableS1.xlsx-Table_S9-Unnamed_125
Caption: Tables S1-S9 (XLS)
Genes (15): ALOX5 AQP12A B4GALT4 CAMKK2 ELMO2 FKBP1A PADI2 PAG1 PEX11G PLK3 RAB27A SLC22A15 SOS2 TSPAN14 ZC3H3

Column: JEM_20190185_TableS1.xlsx-Table_S9-Unnamed_126
Caption: Tables S1-S9 (XLS)
Genes (21): AASDH ACSS1 ANXA2R APOBEC3F ARHGAP32 GOLGA3 IRF8 KCNN4 KMO MTSS1 NEMP1 NOB1 NOG NUCKS1 PAQR8 PBXIP1 PCYOX1L PRADC1 SPTBN1 TRIM13 TSPAN3

Column: JEM_20190185_TableS1.xlsx-Table_S9-Unnamed_127
Caption: Tables S1-S9 (XLS)
Genes (22): ACP5 ANP32B AP2B1 BCL2L13 BRINP2 CCS CETN2 CUL4A EIF3B FITM1 GYPE HES6 HYAL3 LRRC8A MAP2K7 ORMDL3 PAGE2 RBX1 SDSL SLC43A1 TRIM10 TSC1

Column: JEM_20190185_TableS1.xlsx-Table_S9-Unnamed_128
Caption: Tables S1-S9 (XLS)
Genes (21): CCDC28A CDKN1B CLPX DDX17 DNAJB12 INPP5D KMT2C KMT5B OSBPL1A PAK2 RAB37 RFXANK RNF167 RSRP1 SETD2 SIK3 STK10 TAF10 TLK2 TSG101 ZNF586

Column: JEM_20190185_TableS1.xlsx-Table_S9-Unnamed_129
Caption: Tables S1-S9 (XLS)
Genes (23): ABCF3 ANKS3 ASMTL CCDC22 CRNKL1 DAPK3 FAM193A LYPLA2 MLST8 PIGG PIP4P1 REEP4 RELL2 SGSM3 SGTA SLC12A7 SLC35A4 SMARCD1 SNAI3 ULK3 WDR24 YTHDF1 ZC3H10

Column: JEM_20190185_TableS1.xlsx-Table_S9-Unnamed_130
Caption: Tables S1-S9 (XLS)
Genes (20): ATL1 ATP1B1 BBS9 BNIP3 FBXO22 GLRX2 INTS14 LRRC15 METTL1 METTL23 MRPL42 MRPL52 MTREX NAA35 NOC2L POLR2L RBM28 RPP25 TMCO4 ZCRB1

Column: JEM_20190185_TableS1.xlsx-Table_S9-Unnamed_131
Caption: Tables S1-S9 (XLS)
Genes (44): ABCA2 ABCD1 ACADVL B3GALT4 CLEC11A CTDSP1 CYTH1 DXO FHOD1 GLYCTK GMPPA GSTM2 GYS1 KDM5C MCRIP1 MED22 MNT MUL1 NFKB2 NR1H2 NXF1 PEX14 PHF1 POLM PPARD PRRC2A PTOV1 RPS6KB2 RPUSD1 SAMD1 SCYL1 SELENOO SF1 SLC25A22 SMPD1 SUFU TMEM222 TNFAIP1 TRIM41 TSC2 UAP1L1 WDR91 ZC3H12A ZFYVE19

Column: JEM_20190185_TableS1.xlsx-Table_S9-Unnamed_132
Caption: Tables S1-S9 (XLS)
Genes (14): BRICD5 CRYGS FGFRL1 GNRH1 KRT72 MRPL43 MYH3 OVGP1 PAXBP1 SCNN1D SEC31B TTC21A ZDHHC11 ZMYND10

Column: JEM_20190185_TableS1.xlsx-Table_S9-Unnamed_133
Caption: Tables S1-S9 (XLS)
Genes (19): AAK1 ANAPC15 CHKA CTSZ HCFC1R1 KAT8 MGAT4A MINDY2 NDST1 NUDT16 PCIF1 PPP1R12C SNTB2 SPRY2 TBC1D10B TCAIM TECPR1 VAT1 ZBTB16

Column: JEM_20190185_TableS1.xlsx-Table_S9-Unnamed_134
Caption: Tables S1-S9 (XLS)
Genes (18): ADCK2 CASK DUS3L ELF2 FCRL3 HVCN1 LCMT2 MEF2C MYB NR1D2 NSUN4 RNASE6 RPL10A SETD6 SLC4A7 SNRPN ST3GAL5 TMEM243

Column: JEM_20190185_TableS1.xlsx-Table_S9-Unnamed_135
Caption: Tables S1-S9 (XLS)
Genes (19): CBY1 CENPC CIRBP DNAJC18 HOMEZ IFT43 NAP1L5 PALS1 PDRG1 PRRT3 REPIN1 RNF126 SNAP47 SUPT3H TMEM39B TTF1 VEGFB ZMAT3 ZNF706

Column: JEM_20190185_TableS1.xlsx-Table_S9-Unnamed_136
Caption: Tables S1-S9 (XLS)
Genes (17): BTF3 CCDC15 CRAT DMAC2L DYNLL1 ERCC1 GTF3A LARP1B MZT2A NGRN ODC1 POLR3G PPOX TADA2A TCEA1 TNRC6A YBEY

Column: JEM_20190185_TableS1.xlsx-Table_S9-Unnamed_137
Caption: Tables S1-S9 (XLS)
Genes (18): ANXA2 CHCHD3 CMKLR1 COMMD10 DBNDD2 EMC8 EPB41L3 FGD2 FUCA2 ISOC2 MRPL15 PCK2 PRKAG2 RAB34 RNLS SOX4 TBC1D10A WDSUB1

Column: JEM_20190185_TableS1.xlsx-Table_S9-Unnamed_138
Caption: Tables S1-S9 (XLS)
Genes (21): ACTR10 ATP2C1 DYNLRB1 ENTPD4 FBXO33 GET1 GOLGA5 GOLPH3 MTIF3 NDUFS1 NIPA2 NUDT18 PHKB RSRC2 SLC35A1 STX12 TCF4 TRIP4 TUBGCP3 UBXN4 ZDHHC2

Column: JEM_20190185_TableS1.xlsx-Table_S9-Unnamed_139
Caption: Tables S1-S9 (XLS)
Genes (18): ACBD5 AFF1 ANXA2 ASAH1 BZW1 CCDC125 CEPT1 CES1 DDX17 GPR27 IFRD1 IL6R PPP2R5C PXK RNF13 SCAMP1 TMEM170A ZNF429

Column: JEM_20190185_TableS1.xlsx-Table_S9-Unnamed_140
Caption: Tables S1-S9 (XLS)
Genes (18): ASRGL1 BBS4 C1orf54 CSE1L DDB2 DEPDC5 MAT2A METTL17 NR1H3 PHF19 RAD9A SCMH1 SHFL SPG7 TCHP TEDC1 ZKSCAN4 ZNF451

Column: JEM_20190185_TableS1.xlsx-Table_S9-Unnamed_141
Caption: Tables S1-S9 (XLS)
Genes (18): ADORA2B CAV2 E2F1 ESAM FRMD3 GP1BA GUCY1B1 H2AC7 IGFBP2 LIMS1 MAOB MAP1A PCSK6 PKHD1L1 REEP1 SMIM3 TFPI VCL

Column: JEM_20190185_TableS1.xlsx-Table_S9-Unnamed_142
Caption: Tables S1-S9 (XLS)
Genes (37): ACOX3 DCTN1 DEAF1 DGCR2 DMAC2 DUSP22 DYNC1H1 ESRRA GORASP1 GSTM1 IKBKE LRRK1 MAGED2 MAP3K11 MAPK7 MECP2 MYO18A MYO1G NAP1L4 NUDT22 PHF12 PHKG2 PLA2G15 PTPN7 RANBP3 RNF31 RNPEPL1 SASH3 SH2D3C SLC25A29 TBC1D9B TIPE2 TLNRD1 TOR2A TRIR TUSC2 VPS13D

Column: JEM_20190185_TableS1.xlsx-Table_S9-Unnamed_143
Caption: Tables S1-S9 (XLS)
Genes (17): CBR3 HABP4 L2HGDH NR2F6 PHOSPHO2 PI16 PIN4 PLPP1 RAB40B SARM1 SLC41A1 TASP1 TJP3 TMEM177 ZBTB5 ZFP37 ZNF343

Column: JEM_20190185_TableS1.xlsx-Table_S9-Unnamed_144
Caption: Tables S1-S9 (XLS)
Genes (17): AP3B2 CHMP4C CMTM4 DPY19L3 FAM110B FOXC1 ITIH4 KIF1B MS4A4A NECAB1 NECTIN2 SCN9A TIPE3 TMEM169 TMTC1 VSIG4 VWA5A

Column: JEM_20190185_TableS1.xlsx-Table_S9-Unnamed_145
Caption: Tables S1-S9 (XLS)
Genes (18): ANKRD54 ARMC6 ATP13A2 DSN1 IL12RB2 IPO13 MBTPS1 MED24 MOGS NEK3 NUDCD3 OCRL POLD1 RABL6 RTL8A SLC4A2 TESK1 VAC14

Column: JEM_20190185_TableS1.xlsx-Table_S9-Unnamed_146
Caption: Tables S1-S9 (XLS)
Genes (19): ALMS1 BANP BUD13 DFFA EIF5 ILRUN INSIG1 IRF2BP2 KLHL18 NME6 POU2F1 SCAMP2 SLC35E1 SMAD2 SULT1A3 TMEM185A TNRC6B TRAPPC10 WDR44

Column: JEM_20190185_TableS1.xlsx-Table_S9-Unnamed_147
Caption: Tables S1-S9 (XLS)
Genes (18): ABAT ABCA7 AMY2A CHST7 GSTT1 IRAG2 JMJD1C LRWD1 LXN MID1IP1 PGGHG PPTC7 RAB11FIP1 RBM33 RPGR SULT1A3 TAGLN TAGLN2

Column: JEM_20190185_TableS1.xlsx-Table_S9-Unnamed_148
Caption: Tables S1-S9 (XLS)
Genes (17): ACP6 ATF4 FIG4 H2BC15 ICA1 INKA1 INPP1 LRSAM1 MED16 PLEKHO1 PRR14 RIPOR1 RNPEP SCCPDH SIPA1 SZRD1 TRAF3IP2

Column: JEM_20190185_TableS1.xlsx-Table_S9-Unnamed_149
Caption: Tables S1-S9 (XLS)
Genes (16): AKR1C3 BTNL3 CCL4L2 CXCR6 GZMB KIR2DL1 KIR2DL3 KIR2DL4 KIR2DS5 KIR3DL1 KLRB1 KLRC1 MYOM2 PDGFD PTGDR SH2D1B

Column: JEM_20190185_TableS1.xlsx-Table_S9-Unnamed_150
Caption: Tables S1-S9 (XLS)
Genes (10): AKAP9 ARAP2 ATRX BCLAF1 CAST CEP85L DNAJB14 MOB1A SPATA13 SRPK2

Column: JEM_20190185_TableS1.xlsx-Table_S9-Unnamed_151
Caption: Tables S1-S9 (XLS)
Genes (15): ATP6V1C1 BATF CD44 CGAS CLEC4E HIF1A KLF5 LILRB2 MAFG MTF1 PIM3 TMEM260 UGP2 VASP WDFY3

Column: JEM_20190185_TableS1.xlsx-Table_S9-Unnamed_152
Caption: Tables S1-S9 (XLS)
Genes (18): AHI1 B3GLCT CAMTA1 CCDC146 GSTM3 KRABD4 LTBP4 OLFM1 PHLPP2 RIMS3 SHPRH SMC1A TMEM181 TTC16 URGCP ZBTB25 ZNF540 ZSCAN9

Column: JEM_20190185_TableS1.xlsx-Table_S9-Unnamed_153
Caption: Tables S1-S9 (XLS)
Genes (36): ABHD6 AGFG2 CCDC107 CD200R1 CHST14 DDX54 DENND2D DNAJC19 DUSP2 FAM78A FYCO1 IMMP2L LYRM4 METTL16 MLLT11 NQO1 PAQR7 PEX7 PITPNC1 PTRH1 RAB11FIP5 RAD50 SIT1 SLC25A26 SLC29A3 SMAD7 SOCS2 ST6GALNAC6 STAT4 TAF5L TFB1M TMTC4 ZNF383 ZNF416 ZNF77 ZNF823

Column: JEM_20190185_TableS1.xlsx-Table_S9-Unnamed_154
Caption: Tables S1-S9 (XLS)
Genes (13): AMY2B CCM2 GTF2I HMGN2 LRRC37A PDE4B RASSF1 RBM3 SNX20 TM9SF1 TNFSF8 TUBB ZNF274

Column: JEM_20190185_TableS1.xlsx-Table_S9-Unnamed_155
Caption: Tables S1-S9 (XLS)
Genes (17): AFAP1 AFAP1L2 CDC14B EFHC2 F2R H2BC9 MCUR1 MSANTD3 MYL9 MYOM1 PLA2G4C PLOD2 SERPINE2 SRC TEX9 TSC22D3 TSPAN18

Column: JEM_20190185_TableS1.xlsx-Table_S9-Unnamed_156
Caption: Tables S1-S9 (XLS)
Genes (16): AKIRIN1 DCPH1 DUSP22 HNRNPK HPCAL1 LEPR LSM12 METRNL MGAT4B MPIG6B NFKBIB RAP1A SBNO1 SGMS1 SON VAPA

Column: JEM_20190185_TableS1.xlsx-Table_S9-Unnamed_157
Caption: Tables S1-S9 (XLS)
Genes (14): ADD1 ALAD CARHSP1 CLDN14 COX6B1 DAP FOXJ2 LRRC28 MPC2 MRPL53 PPP3R1 PRDX5 SNX15 UROD

Column: JEM_20190185_TableS1.xlsx-Table_S9-Unnamed_158
Caption: Tables S1-S9 (XLS)
Genes (14): ADD3 DNAJB14 LIAT1 PCYOX1 RBM12B RSPRY1 SF1 SPN TRIM52 UTP23 ZBTB40 ZBTB43 ZNF562 ZNF644

Column: JEM_20190185_TableS1.xlsx-Table_S9-Unnamed_159
Caption: Tables S1-S9 (XLS)
Genes (14): AK2 BRD1 BRF1 CHERP DELE1 EIF4EBP3 FPR3 KHDRBS3 KIAA0753 PLCD1 RAB11FIP4 SYNGR1 ZCCHC24 ZHX2

Column: JEM_20190185_TableS1.xlsx-Table_S9-Unnamed_160
Caption: Tables S1-S9 (XLS)
Genes (14): ACKR3 ELAPOR1 FEZ1 GATA3 IGFBP3 NRG1 PID1 PTGDS S1PR5 SYNE2 TDP1 TKTL1 VIPR1 WLS

Column: JEM_20190185_TableS1.xlsx-Table_S9-Unnamed_161
Caption: Tables S1-S9 (XLS)
Genes (12): AMY1B CLIC4 GTF2H2 PIAS2 PPP1R15B RANBP2 SULF2 TAPT1 TMCC1 TRIM4 TRMT6 TTC9C

Column: JEM_20190185_TableS1.xlsx-Table_S9-Unnamed_162
Caption: Tables S1-S9 (XLS)
Genes (12): ADGRL1 CARMIL2 DGKA FBLN7 GAMT HKDC1 LDOC1 LMTK3 MTUS1 NAP1L3 SLC25A17 SLC25A26

Column: JEM_20190185_TableS1.xlsx-Table_S9-Unnamed_163
Caption: Tables S1-S9 (XLS)
Genes (14): BLZF1 CNBP FBXO8 FUCA1 HLA-DRB4 IL15 LARP7 LYSMD2 NRAS RIPK2 SLC6A12 TIPRL TOR1B UBE2G1

Column: JEM_20190185_TableS1.xlsx-Table_S9-Unnamed_164
Caption: Tables S1-S9 (XLS)
Genes (30): ASPSCR1 CASP6 CNOT9 COG5 COMT DIABLO DPAGT1 DPP7 ERCC1 FASTK GABPA GALK2 GFM2 MCRS1 NAPEPLD OPN3 PIK3C2A PLEKHA3 RAE1 RAP1GDS1 SLC39A3 SMG9 TAF1L TRIM61 VNN2 VPS13C WRNIP1 ZNF345 ZNF589 ZNF761

Column: JEM_20190185_TableS1.xlsx-Table_S9-Unnamed_165
Caption: Tables S1-S9 (XLS)
Genes (13): CHPF2 CMIP EPS15L1 EVI2B IFT56 LMO2 PAK1 PANK2 PIP4P2 PTPN12 SMCHD1 UBALD2 ZNF200

Column: JEM_20190185_TableS1.xlsx-Table_S9-Unnamed_166
Caption: Tables S1-S9 (XLS)
Genes (16): ALKBH2 ANGEL1 AVPI1 DAG1 DET1 FCGR2B HLA-DRA MLYCD NFATC3 PARP3 POLR3F RPL28 RPL37A SNAPC5 TIGD5 ZNF134

Column: JEM_20190185_TableS1.xlsx-Table_S9-Unnamed_167
Caption: Tables S1-S9 (XLS)
Genes (14): ARRB1 CACNA2D4 CHN2 CLDN23 DAPK1 FZD1 GPR162 KBTBD11 KCNMB1 LRP1 PLA2G7 SH3TC1 SPRED1 VASH1

Column: JEM_20190185_TableS1.xlsx-Table_S9-Unnamed_168
Caption: Tables S1-S9 (XLS)
Genes (12): ADCY7 ARK2C ASNS CLK2 ING4 NFATC1 PEX6 RARS2 TMEM79 UTRN YJU2B ZNF318

Column: JEM_20190185_TableS1.xlsx-Table_S9-Unnamed_169
Caption: Tables S1-S9 (XLS)
Genes (13): ATP1A1 FIGNL1 GAR1 IL12RB1 IL2RA ILF3 LRRC40 MRPL35 PRIM2 SEH1L SPTBN1 TOP1MT ZNF3

Column: JEM_20190185_TableS1.xlsx-Table_S9-Unnamed_170
Caption: Tables S1-S9 (XLS)
Genes (9): CLEC7A EEPD1 GHRL GRAMD1C KCNH3 MPZL1 OR52K2 TRERF1 WLS

Column: JEM_20190185_TableS1.xlsx-Table_S9-Unnamed_171
Caption: Tables S1-S9 (XLS)
Genes (8): DHRSX GAB2 NSD1 OR2AG1 PSEN1 RAP1A RASSF2 TALDO1

Column: JEM_20190185_TableS1.xlsx-Table_S9-Unnamed_172
Caption: Tables S1-S9 (XLS)
Genes (14): CRIPT FGL2 FSCN1 KIAA2013 LAMTOR1 LPL PLCG2 S100A8 SH3KBP1 SNN SPATA6 TMBIM4 TNFAIP3 ZNF354A

Column: JEM_20190185_TableS1.xlsx-Table_S9-Unnamed_173
Caption: Tables S1-S9 (XLS)
Genes (13): ABRAXAS2 AGGF1 ALDH3A2 CSTF2T KATNA1 RBAK RCL1 SMG8 SYNRG TMEM123 UBE3C ZKSCAN3 ZNF140

Column: JEM_20190185_TableS1.xlsx-Table_S9-Unnamed_174
Caption: Tables S1-S9 (XLS)
Genes (13): CHST13 FOSB GATAD2A LSM10 PIM2 PLCL2 PRKCB RFXANK THOC7 TST TYK2 UIMC1 WASHC1

Column: JEM_20190185_TableS1.xlsx-Table_S9-Unnamed_175
Caption: Tables S1-S9 (XLS)
Genes (29): AKAP10 ARL6IP1 ATP2A3 BAD C16orf54 CDC42SE1 CELF1 CTSB EIF5A FAR1 MED16 MED23 MORF4L1 NKAP PAPOLA PPFIA1 PXYLP1 R3HDM2 RTF1 SAMD4B TEX2 UBE2R2 VWA8 XPA ZMYM5 ZNF222 ZNF230 ZNF701 ZYG11B

Column: JEM_20190185_TableS1.xlsx-Table_S9-Unnamed_176
Caption: Tables S1-S9 (XLS)
Genes (13): ALCAM ITGAD KIR2DL5B NR4A2 NSD3 PAG1 PLEKHF2 SAXO6 SMIM14 TIAL1 TLK1 VPS26A ZNF24

Column: JEM_20190185_TableS1.xlsx-Table_S9-Unnamed_178
Caption: Tables S1-S9 (XLS)
Genes (10): AMN1 ARRDC3 CDC5L KDM3A OSER1 PNRC2 POLR2J3 SEMA3C SUCO UBE4A

Column: JEM_20190185_TableS1.xlsx-Table_S9-Unnamed_179
Caption: Tables S1-S9 (XLS)
Genes (10): ACSM3 BCL9 COX7C IBA57 POLR2I PRICKLE4 RPL18A SOD1 TMEM14C USE1

Column: JEM_20190185_TableS1.xlsx-Table_S9-Unnamed_180
Caption: Tables S1-S9 (XLS)
Genes (13): AAMP AKIP1 CAPN2 CD99 CIAPIN1 E2F6 FAAP100 FARSA PEMT PLPP6 RIC8B SPATA20 UPF3A

Column: JEM_20190185_TableS1.xlsx-Table_S9-Unnamed_181
Caption: Tables S1-S9 (XLS)
Genes (13): AGAP3 ATP2B4 CEBPE DBNDD1 DNAJB1 HFE P2RY8 POMC SLC25A1 SSBP3 TBC1D17 TRIM27 UCK1

Column: JEM_20190185_TableS1.xlsx-Table_S9-Unnamed_182
Caption: Tables S1-S9 (XLS)
Genes (12): CD22 CD83 CDCA7L CR2 CXXC5 FCRL2 KLHL14 LAMA5 LAMC1 PLPP5 PRICKLE1 RASGRP3

Column: JEM_20190185_TableS1.xlsx-Table_S9-Unnamed_183
Caption: Tables S1-S9 (XLS)
Genes (11): C1orf116 CRISP3 IFRD2 PIP5K1B RGCC RMND5A SFRP2 SOX6 TFF3 YPEL4 ZNF23

Column: JEM_20190185_TableS1.xlsx-Table_S9-Unnamed_184
Caption: Tables S1-S9 (XLS)
Genes (11): BIRC3 C17orf75 METTL2A OPA3 PAXBP1 POLH RNF170 SERPINB9 SLFN5 SP4 ZNF234

Column: JEM_20190185_TableS1.xlsx-Table_S9-Unnamed_185
Caption: Tables S1-S9 (XLS)
Genes (9): FCGR3B HCAR2 HCAR3 KRT23 NECAB2 TGM3 THBD TNFSF14 TRPM6

Column: JEM_20190185_TableS1.xlsx-Table_S9-Unnamed_186
Caption: Tables S1-S9 (XLS)
Genes (31): ANK3 BIRC3 CHRAC1 CREBL2 DNAJC21 G2E3 IFT57 JHY KDM4C KHDRBS1 MAP7D3 PDE3B PRKCA PRKCI PSMD11 QRICH1 RHNO1 SIRT1 TOB2 TSGA10 TXNDC9 ULK2 UPRT WDR82 YAF2 ZBTB3 ZFP1 ZNF136 ZNF226 ZNF3 ZNF543
